Paper: PMC3290988
Source: Rummagene, which extracts columns of genes from supplementary tables. Genes are given as human symbols even where the study used another organism, and not in the table's order.

Column: ijerph-08-04702.nxml--Locus
Caption: Table [8] lists various genes whose mutation is attributed to development of familial PD (**Table 1**)  Loci and genes associated with familial PD or implicated in PD [8]PARK1& PARK4PARK2PARK3PARK5PARK6PARK7PARK8PARK10PARK11
Genes (6): GIGYF2, UCHL1, PRKN, PINK1, PARK7, LRRK2
